Paper: PMC6465620
Source: Rummagene, which extracts columns of genes from supplementary tables. Genes are given as human symbols even where the study used another organism, and not in the table's order.

Column: fonc-09-00251.nxml--Protein
Caption: results observed at the cellular level by independent studies, the molecular mechanisms identified differ (**Table 1**)  The role of m6A regulators in leukemiaMETTL3METTL14METTL16WTAPRBM15FTO
Genes (6): FTO, WTAP, METTL3, METTL14, METTL16, RBM15
